Source: Rummagene, which extracts columns of genes from supplementary tables. Genes are given as human symbols even where the study used another organism, and not in the table's order.

Genes (25): IRF1 CXCL2 TNF CHUK JUN ICAM1 MMP9 MAPK14 RELA CCL2 VCAM1 PTGS2 SELE CASP3 MAPK8 NFKBIA FOS CASP8 NFKB1 IL6 MAPK1 CXCL10 IKBKB AKT1 MMP3
Column: fgene-14-1079631.nxml--Gene_name
Caption: IL-6, and IL-1β were identified from the network, which might be the kernel targets (**Table 3**)  PPI network details sorted by the degree value from STRING interactionsTNFIL-6IL-1βJUNRELANFKBIACCL2AKT1NFKB1CASP8ICAM1MMP9CASP3MAPK14PTGS2MAPK1CXCL2MAPK8IKBKBCHUKFOSCXCL10VCAM1SELEMMP3IRF1

Genes (301): ABAT F2 PDK4 F7 GUSB CASP3 PTGER3 DRD1 NEK6 MAOA PTPN1 ALDH5A1 PCOLCE IL1A SENP7 GSTM1 COL3A1 PTPRS CHRM4 LGALS1 ACP1 ALDH1A2 HSPD1 GPR35 MYC CAV1 CYP3A4 ERBB2 IKBKG CXCL10 IKBKB ERN1 JUN MAPK1 SLPI NNMT SLC2A4 NKX3-1 F3 CD14 CA4 NQO1 CRP SENP1 GRIK3 TRPV3 ELAVL1 SCN5A RELA SLC6A2 CBR1 MPG TGFB1 CA5A CHRM2 PPP3CA ELAVL3 ADRB2 PGR TUBA1A CBS ITPR3 IL2 MMP3 ALOX12 NCOA2 TNF BAX ACACA NOS2 KCNH2 PTGS2 IL4 MAP2 CXCL8 EGFR FGF1 PNLIP CA13 CDK4 ABCA2 IFNG STAT3 CES2 LBP ADORA1 NPEPPS LGALS3 GABRA5 MAPK14 LPO GJA1 CA2 NOX4 MGAM TAS2R31 ALOX15 ERAP1 DIO1 ESR1 TCF4 HIF1A MAOB LGALS9 DUOX2 ABCG2 PYGM CA14 HDAC8 ANTXR2 CDKN2A EIF6 CHRNA5 CYP1B1 ALPI CCNB1 SLC5A1 CDK2 OPRD1 HSPE1 CD40LG CASP9 MMP1 AHSA1 DCAF5 CCL2 PTGS1 CA7 TOP2A E2F2 FGF2 HSD3B2 TUBB2B PON1 GABRA1 SERPINE1 KCND3 AKR1B1 ICAM1 FOSL2 SLC6A3 IGFBP3 MMP9 BIRC5 CXCL2 XDH CA3 CHEK1 APP PTPN6 IRF1 BCHE RASSF1 PLAT MMP2 RAF1 ERBB3 KCNK2 ALDH1B1 NCF1 HSD3B1 IL6 RUNX1T1 MT-CO2 ATP5F1B GGTA1 TLR9 B4GALT1 ACHE KRAS MAPT RASA1 CCND1 CHRM3 MT-ND6 PARP1 SIRT1 P4HB ABCB1 PKIA PIK3CG MPO ESRRB BCL2 HSPB1 HERC5 NR1I3 CHEK2 TOP1 TP53 PLAU KAT2A PRKCB CYP2C8 AHR E2F1 NMUR2 CALM3 CYP1A1 RPS6KA3 INSR PPARG HCK KLF5 AR PRKCA STAT1 NOS3 HMOX1 CHRNA7 OPRM1 CHRNA2 PIM1 GSK3B IL1B ADRA1B RB1 HSF1 CXCL11 PARP10 GLO1 SELE BCL2L1 ACP3 AKR1B10 HAS2 GABRA2 PDE3A PPARA CHUK THBD TTR NR1I2 PRKCE SENP6 SLC6A4 HSD17B1 KCNK9 PRSS1 DPP4 NFKB1 PRKACA DAPK1 GABRA3 SOD1 TUBB1 CA5B HDAC1 ELK1 GABRB1 PGF SYN1 NFE2L2 CLDN4 PDK3 RASGRP3 CDKN1A IGF2 HSD17B2 ODC1 TGFBR2 CXCL12 HSPA5 HK2 F10 PSMD3 FASN GLA HSP90AA1 ERCC5 CCNA2 CTSD NLRP1 RXRA CHRM1 PPARD CA6 GSTM2 SLC5A2 ESR2 MAPK8 CD22 ALOX5 PDE4A PTEN KDR IL10 HTR2A BACE1 NFKBIA RUNX2 ALDH2 SPP1 AKR1C3 PDE5A HSD17B3 ABCC1 CASP8 ADRA1A TYR VCAM1
Column: Table1.XLSX-table_S2-Unnamed_3
Caption: Click here for additional data file

Genes (2095): LNPEP XIAP CSF1 PSMB9 BMP6 ADIPOR1 TACC3 TRAPPC6A LEPR SMURF2 POSTN SHARPIN KRT8 ABCD1 CPNE3 NMUR1 OPTC PON1 VIL1 LBR BTNL2 SCYL1 SERPINA3 CDC7 S1PR2 MIA3 MMP19 TPO ATF4 SPCS2 HLA-DQB1 FCGR3A PIK3CD TIA1 METRNL ADM TMEM176A HSH2D IL19 HLA-DPB1 NFAT5 PDE4D AXL CD9 NFATC1 SMYD1 HRH4 SOCS1 IL5 CASP10 SFRP4 KIR2DS4 NLRP12 IL10 ACVRL1 MASP1 MYH11 ALPP ORAI1 OCA2 SOST MTRFR RPL5 MRC1 DKK3 OCRL MPO HAS3 AQP3 PSMB8 RAD54L2 CLCN4 DSP CHD4 ALOX15 CDKN3 B4GALT7 BCL2 ANXA6 SMO NUCB2 IDS H4C16 FGF7 CCR7 RELB FBN3 OPRD1 MASP2 CHD9 ADAMTS9 CTLA4 PLAT SPP1 COL5A2 PAX1 CDK2 KIAA1217 HSPB2 SERPINA12 LEP ADAMTS15 SLC2A10 NRP1 KLF5 ZSWIM6 GATB TRPA1 ABCC9 RPAP3 JUN TAGAP TMSB4X AIMP1 TRAPPC10 CCR5 LGALS3 AQP4 ORAI2 RARRES2 DNAJA3 CHST11 ITGB1 TMEM38B TLR2 KIR2DL3 GSR SCARB1 CEACAM4 SUMF1 GHRL SST SEC24D SEC23A COMP TAPBP MAT1A CYP19A1 PRODH IL1A FRG2C AEBP1 PTK2 TNFSF10 CTSK SPHK2 ENPP2 IGDCC3 ISOC1 CITED2 CXCR3 CTSC GLB1 PTH2R CIITA SLC39A14 IFI27 IFNGR1 WSCD2 FAM111B IGF2 CD44 ITGA5 COG7 PSAP GALNT3 CCND1 EPO GALNT15 SELL PRKAR1A HSPA1A CD28 GANAB ARSK CXCL6 DPF2 PAX7 TNIP3 RSPO2 TMEM167A PACSIN3 TCP11 DDR2 MFGE8 EFNB2 CS ANKRD55 SFRP5 ANXA5 GDI1 RIPPLY1 DEFB4A CD160 RAG1 COMT CSTA CARM1 LMNA CYBB ANKRD6 EIF2B1 ZNF76 IL2RA NPY TNFRSF4 USP50 DACT1 S100A11 DAG1 DEFA3 PHOSPHO1 IL37 EMP1 BMP2 HGF F2 H1-4 CALCA NFKBIA ADA GHR NACA2 LAMB2 FAM20B ANXA1 CIMAP2 GSTM1 IFI16 OGN CYP1A2 RELA H3-3B SLC26A8 CFP TXNRD2 PAX9 SLBP PYCARD NFIX SH3BP2 TNFRSF1A CEACAM21 ITGB7 NBR1 CSN1S1 MS4A13 EGF XCL2 NDST4 BDKRB2 GBX2 COL10A1 ADAMTS8 IL26 PTPRB MAP2K2 BRCA2 RNASE3 CTNNB1 CNTF XK MITF FABP4 CBS SCARB2 CD40 FLG PPARGC1A ENO2 HLA-B MYH14 PRKAA1 LAMB1 CILP2 HSPB1 LTBP2 LRCH1 AHCY SGSH TRAPPC12 SEMA3F EXTL2 NUMB DDIT4 CSGALNACT1 KERA DHODH PLOD3 GAPDH SLC38A8 KL ZCCHC8 HMGCR FRMD4A SYK TTF2 SPPL2A SHBG GCM2 YWHAE EGFR PRTN3 TRA2B IRAK3 MRAP GPRC6A LAMA3 ZBED5 CXCR1 IL33R IGF1 FBN2 UTS2 CXCL8 SMPD1 ITGA1 G3BP1 ADAMTS14 NAA80 SDC1 DDX39B NGFR CYP2C19 CSF1R DEFA5 CLN3 MSX1 COG4 SIK3 SIRT2 NUDT4 EXT2 SUN1 TRAPPC13 CCAR2 PPP3CA SLC11A1 ITGAV MTMR2 EMD SCUBE1 THRA NFKB1 THSD4 COL27A1 BLNK IKBKB POLG PTPRC ADAMTS3 CYP2A13 CX3CL1 CXCL13 L3MBTL2 GALNS ASAP2 UCN ZNF354A CENPE CYSLTR1 NPPC DNMT1 PKD1L3 CCRL2 SLC20A1 TNFRSF1B F10 WNT7A TRPV1 SIGLEC1 CCL5 ARSA SUPT20H CCN4 CFL2 TNR CKM TNFRSF10B TRIM24 TNKS PLA2G10 AMPD2 ICOS TNXB EFEMP1 DLX3 CCL13 FCGR1A MMP24OS MKKS FBXO7 DKK1 USP24 ACAN BMP3 POGK IL6ST CYP27B1 IDUA RPS10 SDHA FGFR3 C3 SRF PCOLCE2 SOCS2 HIF3A RFLNA NOD2 DPP4 MMP10 ULK1 IL17RA PRTG C1QTNF12 TRH PHOX2B NFYC HNRNPUL1 CD244 YIPF3 FAM20C TFDP1 FPGS FMR1 SF3B2 CYP3A4 CXCL1 SETD2 CCR2 ATP7B PRKG1 CTSA KRT18 PLS3 LMNB2 FST HBP1 CDH2 SCO2 MET JAG1 CSF3 NUB1 CARD8 CHPF STIM1 DNAJC22 PTCH1 IFIH1 SLC6A1 CXADR MACIR IRF3 EDC3 RDX FGF9 NKX3-2 C5 EDN1 SHROOM1 MATN4 SMAD9 DDAH2 ROGDI ENPP1 CNBD2 HPSE SAR1A JUNB CCL20 LTBP1 DPP7 HSPD1 TOR1AIP2 SLC40A1 NR3C1 DEF6 CRLF3 MN1 AKT1 HNRNPA2B1 ROBO3 TEK ICAM1 GADD45B GDF3 POMC PYY CLEC18A VWF REN RNASE2 CDH13 HDC COL20A1 C12orf60 CX3CR1 ERCC4 RBP4 GCFC2 CHPF2 LGR4 GPBAR1 LRRK2 TREX1 MYO18B TNFSF8 IGF1R CYP11A1 KNG1 STX16 FCGR3B WWP2 IL7 DNAI2 LIN54 INHBA CCL7 TNFRSF9 MKX PAK1 MEOX1 FOXE3 HSPA8 KLF9 RHO GNRH1 TNFRSF10A SSPN EMC1 IBSP TRIM8 KHDRBS1 CHRD TNFSF11 IL15RA TAS1R2 CDKN2A GK GDF5 OPRK1 CHRNA7 GBA2 CASR CXCL5 PITX2 PIGB IL4R SLC25A13 SLC26A3 HDAC8 FOXC1 TCEAL2 TFAP2A GFPT1 UVSSA LOX ABCB9 ANP32A COL9A3 CENPP CNR2 CMA1 GORAB MAP1LC3A LGR5 SHMT2 CDK1 FILIP1 HCFC1 FOXG1 FGFR2 AIF1 AGO4 NEFM B4GALT1 AZU1 IFITM5 GJA1 OSM IFNB1 OSTM1 MESD MMP12 CD151 CCN1 EPAS1 PKD1 IL12A MYD88 PPP1CC KIR3DL1 IGFBP5 LAMA4 MMP2 OTULIN OMD LGALS4 ZC3H3 VPS33A CFLAR TPM4 F11 NBAS SERPINC1 HSP90B1 NTRK2 HBEGF RAG2 OR10AD1 PDE8B F2R SH2D1A LIFR DDX55 ZNF302 CCL11 NOS3 NR4A1 ACER3 COL4A3 CSK BLK GSTT1 SECISBP2 CRYAB ALPI COL4A5 QDPR SPATC1 RPL29 TARDBP COL6A5 FGFR1 FBXW7 PTH CLDN23 STAT3 NISCH RPL10A SP7 TNFRSF18 GALC CA10 LACC1 DEAF1 FBN1 SREBF2 PSG3 MMP7 ADPRH HPD MPHOSPH9 PKDREJ PTH1R RRP9 GUSB FMOD TNIP1 TNFSF13B MEPE ITGB2 FAU B3GAT3 ANGPTL4 SLC26A7 CRELD2 TCTN3 KCNA2 KLRK1 ANKH PRELP DCDC1 PDGFRB KDM6B TFPI BRWD1 FDPS MAPK3 IL1RAP TMEM18 DIO3 IRX3 P4HA1 LRP6 B3GALT6 POLR2M ICAM3 TNFRSF6B DEFB103B RNPC3 CSPG4 MICB ASIC5 BPI RPGR PIK3R1 COG5 P2RX7 HSPA4 GPX3 SEMA4A CCDC33 EDEM2 BMP1 KCNQ2 CHKA IL1R1 DCP1A CRTAC1 TNC TRAPPC8 TLR10 HLA-DQA1 ACKR1 PDGFRA GJB2 TGM2 CRY2 HPRT1 CD86 COQ10A NIN TWIST1 SMN1 IGFBP1 NOS1 KCNQ1 FSTL1 WNT1 SELE PTGS1 CEP250 PGR MATN3 HFE ATPSCKMT GRIN2B CSF2 STS TRAF1 GLIS3 C1R TYK2 TAB2 LOXL2 CD163 HLA-C SLC34A3 SLC23A2 MAOA ZNF440 CPT2 NOS2 TAP2 SLC24A5 SYVN1 GNA11 COL5A1 HSPA5 PTGS2 OXT CRTC1 CXCR4 CUX1 CAPZB TECTB ITGB6 FRMD7 TUBB3 PHF19 SLC44A2 COL6A3 AQP9 AGRN PPARG CREB1 PLAA RIPPLY2 STK11 MYH7 BTNL8 SULF1 IL36A HPGDS MSH2 SLC26A2 KIR2DS2 ITGAL PLEKHM1 RBPJ KCNE3 CHST3 HNRNPC GPT MYC PARD3B GRK5 STAT5B HAS2 CCL2 ATP13A2 ICOSLG G6PD RSRC2 COL1A2 NF1 COX5A P2RY2 PLAU ADAMTS4 KDR SMAD1 IFNG PPP1CA ITGA2 XRCC4 DYM SF3B4 IL18RAP NR1H4 CNR1 NABP1 RPGRIP1L CALR PREP STRC CCDC82 COPS5 GGT7 HMGB1 ALDOA APOE BCL2L1 PTEN C1S HTR1A COX17 WIF1 PLA2G6 SEMA3A DDIT3 YAF2 TRAPPC3L OFD1 IL18R1 UGCG MATN1 TRAPPC2 HGSNAT ADAM12 COG1 ACD IL16 TBL1X CCL21 PARP1 PRPF18 TXNDC5 LYPLAL1 SERPINF1 FCGR2A BTLA GPR101 AOC1 P2RX1 ADM2 GSTP1 NRBP2 ZAP70 AP3B1 SLC39A4 TNFSF14 GSDME PUF60 PRRC2A RBIS PIK3CB AIP PRKN LPAR1 STRA6 CLEC4A AHR HLA-DMA ITIH1 IL21 CCL1 SIAE PIK3CA ZNFX1 IRS1 CCL22 PBRM1 PTPRJ TGFB2 CHD8 TMEM106C OPRL1 H2AC18 ADAMTSL1 HMGA1 MAPK1 VPS45 NONO IAPP CTSD GNL3 CASP7 MAGI1 CBFB ESR2 MC1R SEC14L4 CLEC16A CXCL11 ADAMTS12 EPYC SNCA MGRN1 SOX8 GOLGB1 ATR BDNF AREG NCOA3 SHOX SYNE2 UBA1 CCL18 PLEC TNFSF13 B3GALNT2 TGFBR1 NPSR1 NMRAL1 CD14 HLA-DPA1 AGTR2 GLT8D1 CDK4 JAK2 C11orf87 TRPC1 USP16 RHOB KCNMA1 NGF LMX1B DCN BGLAP SENP1 CEMIP2 PRSS2 CEACAM3 TENT5A GNAI1 NCAM1 STAT6 STX5 VCAM1 THY1 HSPG2 BNIP3 CALM1 MAT2A CYP2D6 SOX6 TNN CCNT1 GALE DDHD1 POMT2 PPBP LPIN2 MFN2 F13A1 GSN PCSK6 C1QA MAN2B1 IL22 TLR1 CASP9 TIMP2 SERPINA4 HAMP TRAPPC1 SUMO1 PPARA NR4A2 KCNJ18 SLC20A2 IRF6 PARP10 GDF6 FOXP4 SLC39A13 TGFA MEN1 FGF18 THBS2 INHA SERPINE2 UBL5 ATF2 KRT86 HPS6 EPPK1 TNFAIP6 TSPO GP1BA XDH CHI3L1 MAP2K3 JAK3 KCNJ5 FLT3LG STC1 TTR RBBP7 HES7 PITPNB TEP1 DMP1 ROR2 RBM6 POGLUT3 DYNC1I1 VCP LCOR COLGALT2 ATIC CD47 FTL CAMP GHRHR SOD2 DSE GRN VCAN SERPINA1 RET PCNA CHAT CCR3 SAA1 SIRPA SPRY1 PTPN11 KCNN1 ANKS1A NEFH HLA-DMB ASB8 SMAP2 MOB3B FSHR HRH2 SMAD3 ANG TLR3 CPOX ABCB1 SOX9 FZD10 CLEC3B ANK3 TRAPPC2L WNT10A PLOD1 TSLIG3A HJV RPS20 SLC39A8 CR1 DDR1 VEGFA SDC4 DSPP CD63 FBLN2 ARL13B PIGT LECT2 NOTCH2 KDM6A ENAM RB1 ITGAM COL3A1 DEFB1 ASAH2 GPR22 PPM1H ABT1 TP53 SACK1C PAH PNLIP SOX11 TRIM2 SPG7 MMP9 IL36R STAB1 EEF1A1 TNFRSF11B PLAUR TYRP1 ITLN1 TAC1 TSPAN4 S100A12 CLCN7 CCR4 TIPIN CCL3 NTRK1 CDH11 ENPP3 HAS1 FCGR2B SPON1 ASPN RALGPS1 NPM1 SLC45A2 SPRY4 TGFB3 CASP3 CACNA1F VEGFC NLRP1 CYCS PTGER2 CAPN2 RBM12 CAT AMBP NCALD FGF23 FUT1 LRRN1 IL3 CDC5L MYLK TCF7L2 IGFBP4 SMAD7 MAP3K9 CDO1 PLB1 F8 SOD3 FIP1L1 ELN HMOX2 NCSTN TGIF1 ZBTB43 PRKAR2B ABCA1 KAZALD1 SERPINA6 ANGPT1 TIMP1 ADAM17 ELP1 A2M CASP8 MAP2K1 TPP1 SELP IL27 FRZB ALOX5AP C1QTNF3 SCRG1 UCN3 CCL4 RPE65 ANXA2 CD36 FAAH MSX2 HLA-DQA2 HYAL1 KANSL1 NAGLU ERCC6 WNT5A ORM1 ENO1 NRP2 TMEM176B CHST14 FAS BMPR1B ENG PPARGC1B CEBPB BAG1 COQ5 FOXP3 SPG11 VDR CPNE1 USP8 KITLG PPIB TYMP S100A8 KIT PEPD TCOF1 EFEMP2 BMPR1A STING1 CHD3 ACVR1 AFF2 LIPA INPP5K LGALS1 BMP5 RWDD2B P3H1 RXRB SPANXN3 IL17D CD80 F5 NSD2 TNFRSF10D NT5DC2 ITGAX ZMPSTE24 DEFB104B MAP7 SLAMF6 HAVCR2 PIEZO1 TMEM61 LAMA5 IQCH TAT MMP1 PDE4A MMP28 LGALS9 BANF1 DNMT3A TSKU MCAM ALOX5 NFKBIL1 LTBR HBB BMAL1 GC MANSC4 KANSL2 KRT6B FCRL3 APOH HLA-G FLNA ADIPOR2 ADAMTS2 SCNN1B PTPN22 TGFB1 CCL27 CRYAA HDAC9 HPS3 BCAP29 DDX10 CXCR5 THBS3 FBLIM1 APOB TNFRSF13C IL4 DLG4 ERG SMAD2 PTHLH CRADD NPC2 PLXNC1 TRAF3 LRP5 HPS5 SCG2 TRAPPC9 HRH1 JRKL MIF SETDB1 TRIP11 FRAS1 S100B ARSH CHIT1 REST FTO ATP7A FOXO1 MAFB SMAD4 BAG3 HYAL2 MAPK10 TRAF3IP2 CORT PTK2B BGN CDKN1A PGF ACTN4 VIM CFI CREB3L1 IRF5 VIP CA2 HIF1A JAK1 CA1 KCNIP4 CD69 HHIP AGAP1 PF4 RFX3 ATOX1 PRLR STAT1 FGA MSN FBLN1 PDCD5 LTA MAP2K6 MAF NUP160 NFE2L2 MYCN PAPSS2 VIPR1 NPC1 DIO2 STAT4 NELL1 TLR4 SMYD4 NCOR2 CCDC97 UGDH BRD1 ASAH1 COL4A4 DDX23 EXT1 CSMD1 PRKCD IL1RN SPAM1 HTT TRAPPC4 PAPPA CRLF1 MAP3K3 EFNB1 LDLR MCF2L TRPV6 SIRT6 MST1R CYP2C9 SMIM23 AAGAB MAPT PLPP6 IFRD1 HEXA EEF1D SRD5A1 PTPN2 HMOX1 IL13 PPP1CB CAMK2G TMEM126A NOTCH1 HSP90AA1 CST3 PCSK9 TRAPPC2B ZEB2 SPARC IL34 CMKLR1 SMG6 RBBP4 COL9A2 CTSL NME8 TSC22D3 IL1B VTN EXOSC4 DLX5 DUS4L MICA CSNK1E NIT2 POMGNT2 ADRB2 C4BPA IGFBP2 PIK3CG CIRBP DNASE1L3 SLC35D1 CLU OLIG3 PTPRD CCNA2 KISS1R CCNB1 FBLN5 AR NARS1 TRAPPC3 FN1 AXIN2 SMURF1 ACKR3 PTGES3 C1QB HGD POR TYR SLC19A1 PRPF8 BAIAP2L1 F9 HMGA2 TH ALX3 SP1 SERPINE1 ITGB3 PNOC EN1 IL1RAPL2 GPR143 PHETA1 XYLT1 SAA2 HTRA1 KCNJ11 TNF SLPI LONP1 GPR33 NELFA GLI1 AAR2 RPA3 PRDM5 WNT9A AGER P4HB SMAD6 MC2R PDZD11 UCN2 TRIB3 PDPN CTSG IL6R ABCB7 GREM1 DSG1 VMA22 MESP2 CXCR2 ACTA2 GOLPH3 HECTD2 BLTP3A DDRGK1 DLL1 OLR1 ZNF687 POLR2J2 IFT43 PPT1 CCND2 CD68 GBA1 SLCO2A1 H6PD TK1 TRIM32 RBM33 SH2B2 RASGRP3 CXCL9 TNFAIP3 ISLR2 GSTZ1 TRPC5 MTRR RELN RAB33B XYLT2 FUS IFNL1 PDK4 DUSP5 CHRDL2 LPA GP1BB IL17F LOC101927180 ADAM8 HK2 RHOA FKBP10 MMP24 C8orf82 PGAP1 EGLN1 REPIN1 PAPSS1 BST1 ENTPD2 FURIN SBNO1 IL11 TCF4 ITGA3 CDH23 TSEN15 ITCH ADORA3 TPSAB1 LRMDA ATP6V0E2 MGP PADI2 BAX MT-CO1 SFMBT2 KIF12 IL23A CP KIF22 ERLIN1 RRM2B IL9 BLZF1 IL20 MC5R GAST PPP1R27 DPH1 CAPN14 BMI1 ZNF23 FERMT2 IL17B DOT1L GNB3 GAB2 SYNE3 KIAA0319L TRIP4 TLR7 ITGA4 YY1 CCN2 TBX22 ADIPOQ NOX1 HDAC4 CD58 DDB1 ALB PKM PDIA3 OLAH NOX4 ASTN2 ACSL4 MMP17 CLEC18C CXCL16 DSC3 RPS26 GPC3 RAI1 BCHE SLC27A6 NID2 JAM3 UQCC5 B9D2 NR4A3 CLCN5 SLC26A1 PADI3 CCL8 SERPINB5 IL15 SAA4 TMEM222 ITIH4 KLK3 TCIRG1 CPB2 NRF1 IL17A STEAP4 CCL17 CAMK2A MANBA TP53AIP1 CCDC184 HDAC2 TERF2 VIPR2 P4HTM ALCAM TPR RFT1 ANGPT2 MBL2 SUN2 STH ZC3H11B MAPK14 SLC26A5 FGF10 HPGD TRPC6 OTC BMP7 MCOLN1 GZMB NTRK3 FANCE LRP1 PECAM1 RNASE7 CD247 FGF13 SLC2A3 SYNJ2BP B2M CILP FGF3 F2RL2 RETN MMP11 SUPT3H DCC CDK2AP1 CRH MAF1 CRHR1 SEC23B PLA2G4A HNF4A PLA2G2A ACP5 NHERF1 ALPL CHUK IL2RB SHH ADAMTS1 C1D TLR9 GPT2 LAMB3 TGFBR3 DGAT2 IRF1 CDKN1B DLL3 TNFRSF12A IL2 ISLR CCN6 REL CALCR PIK3C2A FAM53A CRY1 CYTL1 SQSTM1 SHROOM2 MIA2 CSGALNACT2 WNT3A FLT1 MAML2 SLC17A5 ADAMTS5 CAST MADCAM1 FASLG FGF1 PCMTD1 MTOR EIF4G2 BIRC5 NT5E ELOF1 CD274 LFNG CCR1 TBX5 GNPTAB CHRNG F2RL1 CHADL HMGN4 AGTR1 SERPINH1 RUNX2 TTN CXCL2 PTGES NR2E3 AHSG BSG IHH MMP3 SCRIB FGF21 MMD BAZ1B TMEM91 MBTPS2 SOCS3 HAPLN1 HP CRTAP TMPO KAT5 C5AR1 CAVIN2 CXCL12 RNASEH2C DEFA6 SMAD5 ZNF334 KEAP1 CASP1 TRPS1 HERC2 DUSP1 GPI HTR2A BMPR2 SUCLG2 UCMA GALNT18 PTGER4 TUT7 FAH NOG GZMA TSLP MAP3K8 RECK DNAL4 IL33 SRC H3-7 NCOA6 FGF2 FUT4 CD34 ADAM10 CEACAM16 F3 CDX1 HPX ERGIC3 ZFP36 MEFV MAP3K7 UNC5C CAV1 CD59 SCUBE3 RIPK3 TMED2 POFUT1 CDC26 DPEP1 LIF SLC2A1 TRAPPC5 HLA-DRB1 MTHFR UQCC1 CNMD LPL E2F1 UFC1 PITX1 HMMR SOX5 SLC22A4 PCM1 ARSB CGAS ERLIN2 TGFBR2 MLANA TRAPPC11 NR1D1 CD8A LMNB1 SOD1 WNT16 RORA ACE ADSL PTGDR2 FLT4 TFEB SIRT1 TMTC3 NR1H3 THPO SLC26A4 ZNF277 CXCL10 LOXL3 RIPK4 RASAL3 LCN2 ATP6V0A2 FKBP14 APOBEC4 CTSB IGF2R PDCD1 MMP15 COL1A1 TRAPPC6B MAP3K14 INS MECP2 M6PR CD5 CSF2RA CD83 ATG2B THSD7B LUM SHC1 DCSTAMP NLRP3 SPTBN1 HMGB2 IRAK1 GNS SNTB1 MVK THBD THBS4 GRK6 ACLY ADAM15 TRAF6 DDN PLEKHA7 IL32 ALX4 ALK SPECC1L PTPN1 ASPH MDM2 CRBN ARID1B AIM2 PADI4 AQP1 CD84 GRIN2D WRN PRNP FOS EMSY CYP24A1 FKBP5 PSTPIP1 IL7R RIPK2 CAPZA1 COL9A1 PRG4 SERPINF2 GRB2 EP300 GGCX ZNF469 CD209 LOXL1 SLC16A4 KDM1A PRL TRPM6 KLK11 ERLEC1 CD79A PLOD2 ATP2B1 FOLR2 ALDH1A2 POLD3 UGT8 IL24 TCF7L1 RBM39 PROCR GNAQ ESR1 DGKI PHEX ERAP1 APOA1 CCR6 MAN2C1 S100A9 TACR1 WARS1 ZFP36L1 IL1R2 TBX4 LTBP3 TRAIP TMEM43 THBS1 PDIA4 MMP14 RAC1 FNDC5 CANX COL6A1 SETD1A EQTN CLTC SNX19 C1QC SIRT7 SLC26A6 IGFALS ZNF705A KNTC1 LTF CYBA GSK3B ITGA2B CANT1 LPP GLA AKNA TAF11 USP33 MFAP5 ENTPD1 EIF2AK3 MTR SCN9A OPA3 NTF3 TBX6 TFRC SOX4 COL11A1 GRPR FPR2 UFSP2 ABCD3 IL22RA1 HDAC7 HLA-A APOBEC3A MRC2 ADAMTS7 TPI1 NPR2 EIF6 IGFBP3 CRP LTBP4 BLOC1S1 NR1H2 ZNF641 IL12B SLC34A1 ZWILCH PPIA PRKCA APP PDE5A MSTN EEIG1 MMP16 PTN SLC3A2 METTL3 CABIN1 CD40LG MMP13 SMPD3 GCNT4 MAPK8 COL11A2 EDNRA POLR2J3 BAG6 NR1I3 CORIN CXCR6 TRPV4 ACTG1 TNFSF12 GNAS DBH TERT FCAR H1-7 NAMPT NEK4 F7 TUG1 OPRM1 DEFB104A IL38 BMP4 EPHB4 DNMT3B NARS2 PFKM COL2A1 CD4 NOD1 GRP ERAP2 IL23R GH1 EEF2 UBA5 ERBB2 EZR TIMP3 ADCYAP1 ALMS1 RIGI PROK2 CPAP KCTD13 C17orf67 EZH2 IL10RA TNFRSF11A IL18BP IL18 TEAD3 IL6 ITGA6 SLC9A2 ELANE IFNA1 TF CEMIP TGDS MMP8 FOXO3
Column: Table1.XLSX-table_S3-Table_S2_The_OA_related_targets
Caption: Click here for additional data file

Genes (166): TLR1 EGFR IL1B MAOA HK2 NFE2L2 LGALS3 COL3A1 CXCL10 HDAC8 CHRNA7 SMO GSTM1 REST PRKCA CCND1 KLF5 HMOX1 PTPN1 CDK2 CHUK PNLIP PDE4A CASP9 MAPK1 CYP3A4 CDKN2A STAT3 MMP3 ERAP1 HIF1A F3 PON1 OPRD1 P4HB MAPK8 MPO GSK3B CTSD PPP3CA PPARG CXCL2 APP NFKBIA F2 E2F1 NOX4 ALOX15 THBD BCL2L1 MMP2 F10 NLRP1 GLA JUN TGFBR2 CD40LG IL1A CDKN1A HAS2 PARP1 HSPD1 PTGS1 TGFB1 PTGS2 COMT GUSB HSPB1 SELE LGALS1 TYR TP53 ALPI CD14 TLR2 PGR HSPA5 IL6 AR PARP10 MMP9 FGF1 MAPT KDR CXCL12 TRPA1 SLPI RUNX2 RB1 CCL2 SOD1 B4GALT1 TCF4 AKT1 FGF2 ABCB1 CXCL8 CASP8 CASP3 NOS3 TLR4 EIF6 CCNA2 BCL2 IL4 PLAT IKBKB IRF1 SENP1 NFKB1 DPP4 SPP1 ALOX5 IL5 ICAM1 NR1I3 SIRT1 BCHE PLAU F7 STAT1 ERBB2 BAX MYC PDGFRA IFNG HSP90AA1 IGF2 TNF CCNB1 CRP CA2 ESR2 CDK4 IGFBP3 TLR9 RASGRP3 SERPINE1 IL2 RELA HTR2A PDE5A AHR XDH CAV1 PGF CXCL11 MAPK14 PTEN BIRC5 NOS2 OPRM1 IL10 PDK4 ADRB2 PIK3CG VCAM1 MMP1 PPARA LGALS9 GJA1 CBS ALDH1A2 TTR ESR1 FOS
Column: Table1.XLSX-table_S4-Unnamed_1
Caption: Click here for additional data file

Paper: PMC9905689
